Source: Rummagene, which extracts columns of genes from supplementary tables. Genes are given as human symbols even where the study used another organism, and not in the table's order.

Genes (93): CPNE1, BTG3, TFAP2E, PXDC1, TOP6BL, NCF1, GET3, COMMD8, ZNF714, HSF2, HSPB1, TMEM238, MRRF, EPHB2, KHDRBS3, GGACT, CNIH2, IGF1R, RNASEH2B, DAAM1, FKBP3, DUSP23, IFT20, FAM50B, LPAR6, COMMD3, FAHD1, NDN, DRAP1, PRIM2, PLAAT2, CYP11A1, NPIPA1, NAP1L5, FOXJ1, UBTD1, ZDBF2, MRPS18A, L3MBTL1, HYI, ACTR6, IGFBP2, METTL23, ZNF34, SNRPN, TACO1, COPA, CD3D, GRM8, ASF1A, CD1C, IL16, MAF1, RNF41, PCDHGA5, ADM, CNN2, LRRC7, ERH, ALDH8A1, LRFN1, IFI6, BCAR3, TMEM102, EFNA4, ZNF813, DHX32, CDKN1C, NPM2, AIF1, PSMA8, CD7, AANAT, KCNV1, MTX2, PEG10, PHKG2, ATP6V0D1, RPL19, SNU13, EEF1AKMT1, LRRC49, MYL6B, CCNYL1, NDUFC2, THOC7, IFITM1, MTLN, ZNF331, KCNQ1, ZNF165, TMEM205, CHCHD1
Column: pone.0203906.s002.xlsx-allgenes_snps_po-RP11-47A8_5
Caption: used to assign the transcripts of a gene to parent (range 1–1839 SNPs). See **S2 Table**  Parent of origin SNPs.SNPs used to assign parental gene expression for genes in Table 1 and in S1 Table.(XLSX)  Click here for additional data file

Genes (75): CYP11A1, COPA, NDN, PSMA8, IFI6, TMEM238, RNF41, ACTR6, LST1, LRFN1, ADM, CCNYL1, DUSP23, FOXJ1, ZNF34, UBTD1, THOC7, BTG3, FKBP3, PLAAT2, MRPS18A, NCF1, ASF1A, HSPB1, NPM2, PCDHGA5, MTLN, METTL23, CD1C, TOP6BL, HSF2, HTR2B, GRM8, CD3D, AANAT, LRRC7, GGACT, ERH, AIF1, RHBDL1, BCAR3, CNIH2, RNASEH2B, EFNA4, DRAP1, LRRC49, TACO1, KHDRBS3, PHKG2, DHX32, ZNF892, MRRF, ZNF165, COMMD8, GET3, HYI, TMEM205, CD7, IGFBP2, TMEM102, MYL6B, CHCHD1, IFT20, KCNV1, EEF1AKMT1, SNRPN, ALDH8A1, TFAP2E, COMMD3, EPHB2, RPL19, IFITM1, CDKN1C, NDUFC2, NPIPA1
Column: pone.0203906.s001.xlsx-S1Table-Supplementary_Table_1_Genes_with_only_Maternal_only_Paternal_gene_expression
Caption: at least one individual and not on the paternally inherited allele in any individuals (**S1 Table**)  Single parent expressed genes.Genes expressed only on maternal or only on paternal haplotypes in LCLs.(XLSX)  Click here for additional data file

Genes (74): KCNV1, MTLN, CYP11A1, ASF1A, ALDH8A1, TOP6BL, GET3, NPM2, FOXJ1, LRRC7, LRRC49, DHX32, COPA, PCDHGA5, BCAR3, GRM8, AIF1, CD1C, CCNYL1, MRPS18A, HSPB1, UBTD1, IFI6, COMMD8, CDKN1C, LRFN1, GGACT, PLAAT2, TACO1, HTR2B, ZNF34, IFITM1, HSF2, TMEM102, RNASEH2B, FKBP3, DRAP1, KHDRBS3, AANAT, PHKG2, PSMA8, TMEM205, TFAP2E, LST1, IFT20, EFNA4, DUSP23, COMMD3, CHCHD1, RHBDL1, MYL6B, METTL23, NCF1, BTG3, NDUFC2, ERH, CNIH2, RPL19, THOC7, TMEM238, CD7, ACTR6, NDN, MRRF, CD3D, ADM, RNF41, ZNF165, SNRPN, HYI, EPHB2, EEF1AKMT1, NPIPA1, IGFBP2
Column: pone.0203906.s001.xlsx-S1Table-Unnamed_2

Paper: PMC6133383
